Paper: PMC11704194 (part 5 of 6)
Gene lists read by software from the paper's tables and supplementary files (Rummagene). Names were converted to human gene symbols, whatever the organism studied; row order is not kept.

Column: 41421_2024_742_MOESM2_ESM.xlsx-Supplenebtary_Table_2e-cis_Protein
Genes (1954): AADAT, AARS1, AARS2, ABCA1, ABCA3, ABCB8, ABCC3, ABCC5, ABCF3, ABHD11, ABHD12, ABHD14B, ABHD16A, ABHD2, ABI2, ABO, ACAA1, ACACA, ACAD11, ACAT1, ACAT2, ACBD4, ACBD7, ACE, ACLY, ACO1, ACO2, ACOT7, ACOX1, ACP1, ACP2, ACSF2, ACSS1, ACTN4, ACTR10, ACVR1, ADAP1, ADCY3, ADD1, ADIPOQ, ADNP, ADO, ADPRS, ADSL, ADSS1, AFDN, AFG3L2, AFTPH, AGL, AGMAT, AGPAT2, AGTRAP, AHCY, AHDC1, AHSA1, AIF1L, AK2, AK3, AKAP1, AKAP13, AKAP5, AKAP9, AKR7A2, AKT1S1, ALDH16A1, ALDH1B1, ALDH3B1, ALDH5A1, ALDOA, ALG11, ALG2, ALKBH3, ALKBH4, ALKBH6, ALPG, AMACR, AMN1, AMPD2, ANAPC5, ANGEL2, ANKH, ANKIB1, ANKRD13C, ANKRD13D, ANKRD16, ANKRD27, ANKRD28, ANKRD52, ANKRD54, ANKS1A, ANKS4B, ANO1, ANO7, ANP32B, ANXA10, ANXA11, ANXA2, ANXA3, ANXA7, AP2A1, AP2B1, AP3M1, AP4M1, AP4S1, APEX1, API5, APLP2, APOBEC3B, APOBEC3F, APOBR, APPBP2, APPL1, APRT, APTX, ARF6, ARFGEF1, ARFGEF3, ARFIP1, ARHGAP1, ARHGAP18, ARHGDIA, ARHGEF1, ARHGEF10, ARHGEF10L, ARHGEF16, ARHGEF35, ARHGEF40, ARHGEF5, ARID2, ARL14, ARMC1, ARMC10, ARMC8, ARRB1, ARSA, ASAH1, ASAP3, ASL, ASNS, ASPA, ASS1, ATAD2, ATAD3A, ATE1, ATF3, ATG4B, ATIC, ATL2, ATN1, ATP10B, ATP11A, ATP11B, ATP13A2, ATP2A3, ATP2C2, ATP5MG, ATP6V1B2, ATP6V1E2, ATP9A, ATPSCKMT, ATRN, ATXN1, ATXN10, ATXN1L, AUH, AUP1, AURKA, AVL9, B3GALT4, B4GALNT4, BAD, BAG3, BAG4, BAG6, BAIAP2, BAIAP2L1, BANF1, BANP, BAX, BAZ1B, BBLN, BCAM, BCL2L1, BCL2L12, BCL2L14, BCL3, BCL7C, BET1, BID, BIN3, BIRC2, BLMH, BLOC1S3, BLTP2, BLVRB, BORA, BPNT1, BRD3, BRF1, BRMS1L, BROX, BSPRY, BUD31, BZW2, C19orf12, C19orf33, C19orf47, C19orf53, C1orf50, C2CD3, C3orf38, C5orf22, C6orf141, CA8, CA9, CAB39, CAB39L, CAD, CAMK1, CAMK4, CAMKK2, CAND1, CANX, CAP1, CAPG, CAPN1, CAPN8, CAPN9, CAPZA1, CARD19, CARM1, CARMIL1, CARNMT1, CARS1, CARS2, CASC3, CASD1, CASP2, CASP3, CASP4, CASP7, CASTOR1, CBFB, CBLC, CBR4, CC2D1A, CCAR2, CCDC127, CCDC134, CCDC61, CCDC86, CCDC97, CCL24, CCM2, CCND3, CD14, CD200R1, CD44, CD59, CD74, CDC123, CDC20, CDC37, CDC37L1, CDC42EP1, CDC42EP4, CDK5RAP1, CDK6, CDK7, CDR2L, CDYL2, CEACAM5, CEBPZ, CELSR1, CENPM, CENPN, CENPO, CEP41, CEP85, CEPT1, CERS2, CFAP119, CFAP36, CFD, CFDP1, CFL1, CGN, CHCHD4, CHCHD7, CHEK2, CHKB, CHL1, CHLSN, CHMP2A, CHRAC1, CHRNA5, CHST3, CHST5, CHST6, CIAO3, CKAP2, CLASP2, CLCF1, CLDN1, CLDN12, CLDN3, CLDN4, CLIC1, CLIC3, CLIP2, CLNS1A, CLPP, CLPTM1, CLTA, CLYBL, CMAS, CMPK1, CMTM6, CMTR1, CNDP2, CNKSR1, CNN3, CNOT12, CNOT3, CNOT6, CNOT8, CNP, CNTNAP5, CNTRL, COASY, COG4, COL27A1, COL9A2, COMT, COPS7B, COQ8B, CORO1B, COX11, CPLX1, CPM, CPNE1, CPNE3, CPSF3, CPSF4, CPT1A, CRAT, CRELD1, CRK, CRKL, CRNKL1, CRTAP, CRYZ, CRYZL1, CS, CSDE1, CSE1L, CSTF2T, CTBP1, CTF1, CTNNBIP1, CTNNBL1, CTSA, CTSD, CTSF, CTSK, CTTN, CUEDC2, CUL2, CUL4A, CUX1, CWC25, CYB5B, CYP2E1, CYP2S1, CYP4V2, CYP4X1, CYP51A1, CYTH2, DAB2IP, DACH1, DAGLB, DAP, DARS2, DBN1, DBT, DCAF16, DCK, DCTD, DCTPP1, DDC, DDI2, DDT, DDX17, DDX27, DDX28, DDX31, DDX47, DDX52, DDX55, DDX59, DDX60, DECR2, DENND2D, DENND4C, DEPDC5, DFFA, DFFB, DHRS11, DHRS4, DHRS7, DHRS7B, DHRS7C, DHTKD1, DHX15, DHX36, DHX38, DHX58, DHX8, DHX9, DIABLO, DIP2C, DIS3, DLAT, DLD, DLGAP4, DNAAF5, DNAJA1, DNAJA3, DNAJB12, DNAJC11, DNAJC12, DNAJC30, DNAJC5, DNAJC7, DNAJC9, DNASE1, DNM1L, DNM2, DNMT1, DNTTIP1, DNTTIP2, DOCK5, DOCK6, DOCK9, DPH5, DPP3, DPYSL3, DR1, DRG2, DSG2, DTX2, DUOX2, DUOXA2, DUS2, DUS3L, DUSP14, DUSP23, DUSP6, DVL1, DVL2, DXO, DYNC1H1, DYNC1I2, DYNC1LI1, DYRK2, DYRK4, E2F2, E2F3, ECE2, ECH1, ECHDC1, ECPAS, ECT2, EDC4, EDEM1, EEF1G, EEFSEC, EFEMP1, EGFR, EGR2, EHBP1, EHBP1L1, EHMT1, EIF4B, EIF4E, EIF6, ELAC1, ELAC2, ELF1, ELP1, EMB, EMID1, EML2, ENDOG, ENO1, ENOSF1, ENPP4, ENTPD2, ENTPD6, ENTPD7, EP300, EPB41, EPB41L1, EPB41L2, EPDR1, EPHB4, EPM2AIP1, EPN1, EPPK1, EPS15, EPS15L1, EPSTI1, ERAL1, ERAP1, ERAP2, ERBB2, ERC1, ERCC2, ERF, ERGIC1, ERI3, ERICH1, ERN2, ESAM, ESRP1, ETFRF1, ETHE1, ETV6, EVC2, EWSR1, EXD3, EXOSC2, EXOSC6, EYA2, F3, FA2H, FAABTP, FAAH, FABP5, FAF1, FAH, FAM111A, FAM114A1, FAM120A, FAM120B, FAM20B, FANCD2, FASN, FASTKD3, FASTKD4, FASTKD5, FBF1, FBXL18, FBXL20, FBXO11, FBXO17, FBXO2, FBXO31, FBXO4, FBXO46, FCSK, FDXR, FEN1, FERMT1, FGA, FGF14, FGGY, FH, FHIP2B, FIS1, FIZ1, FKBP1A, FKBP4, FKRP, FLAD1, FLNB, FLOT2, FLRT3, FLT4, FN3K, FNDC3A, FNDC3B, FNIP2, FNTB, FOLR1, FOXA3, FOXJ3, FOXK1, FRG1, FRS2, FSCN1, FTSJ3, FUBP3, FUCA1, FURIN, FXN, G3BP1, GALC, GALE, GALNT10, GALNT14, GALNT8, GANAB, GAPDH, GAPVD1, GATA4, GBA1, GCAT, GCN1, GDA, GDAP1, GDAP2, GDF6, GDI2, GDPD3, GEN1, GFM2, GGCX, GGPS1, GHDC, GINS2, GLE1, GLI2, GLOD4, GLRX3, GLUD1, GLUL, GMPS, GNAI3, GNAQ, GNB1, GNE, GNPNAT1, GNS, GOLGA7, GOLIM4, GOLM1, GOLPH3, GORASP1, GOSR1, GPALPP1, GPAT2, GPAT4, GPBP1, GPC1, GPD1, GPD1L, GPHN, GPI, GPN3, GPRC5B, GRAMD4, GRAP, GRB7, GRK2, GRPEL2, GRSF1, GRTP1, GRWD1, GSDMA, GSDMB, GSDMD, GSK3A, GSR, GSS, GSTK1, GSTM1, GSTM3, GSTM4, GSTO1, GSTP1, GSTZ1, GTF2B, GTF2I, GTF3C2, GTPBP1, GTPBP10, GTSE1, GUCA2A, GUK1, GULP1, GUSB, GXYLT1, GYS1, HACD1, HACL2, HADH, HARS1, HARS2, HAS3, HBS1L, HDAC1, HDAC4, HDGF, HDGFL3, HDHD2, HDHD3, HDHD5, HEATR3, HEATR6, HEBP1, HECA, HECW2, HELB, HERC4, HEXB, HGSNAT, HINT1, HINT2, HIRIP3, HLA-DQB1, HLA-DRB5, HMBOX1, HMGA2, HMGB1, HMGCL, HMOX2, HNF1B, HNF4A, HNRNPA0, HNRNPA1, HNRNPA2B1, HNRNPUL1, HOMEZ, HPN, HROB, HS1BP3, HSD11B2, HSD17B11, HSDL2, HSF1, HSP90B1, HSPA14, HSPA4, HSPA9, HSPB1, HSPBAP1, HSPBP1, HSPD1, HSPE1, HSPH1, HTR3D, HUS1, HYOU1, IBA57, IDE, IFI35, IFIT5, IFITM2, IFT25, IGF2BP2, IGF2R, IGFALS, IGSF9, IKBIP, IL12RB2, IL17RE, IL18, IL1RAP, IL20RB, IL4I1, IL4R, IL6ST, ILF2, ILF3, ILKAP, IMPA1, INF2, ING4, INPP4B, INPP5F, INPPL1, INTS3, INTS6, IPO4, IPO5, IPO9, IQGAP1, IQGAP2, IRAK2, IRAK3, IRF2BP1, IRF2BP2, IRF2BPL, IRF3, IRGQ, IRS2, ISOC1, ISOC2, ITCH, ITGA2, ITGA5, ITGAM, ITGB5, ITPK1, ITPR2, ITPRIP, IYD, JAGN1, JAK2, JMJD1C, JMJD6, JUP, KARS1, KAT6A, KATNB1, KBTBD11, KBTBD2, KCNH1, KCNK6, KCNN3, KCNQ1, KCTD13, KCTD14, KCTD15, KCTD2, KCTD3, KDF1, KDM1B, KDM2A, KDM3A, KEAP1, KHSRP, KIAA0319L, KIAA1614, KIF13B, KIF14, KIF16B, KIF1B, KIF22, KIN, KLC2, KLHDC7B, KLHL11, KLHL25, KLHL29, KLHL7, KPNA2, KPNA3, KPNA4, KPNB1, KRAS, KREMEN1, KRI1, KRIT1, KRT18, KRT19, KRT33A, KRT7, KRT8, KRT80, KTN1, KYAT3, L2HGDH, LACC1, LAIR1, LAMP1, LAP3, LAPTM4A, LARP4, LASP1, LATS1, LCLAT1, LCN2, LDB1, LDHA, LDHB, LDLRAP1, LEMD2, LEMD3, LENG9, LETM1, LGALS3BP, LGALS4, LGALS9, LGALSL, LGR4, LIG3, LILRB3, LIMA1, LIPT2, LLGL2, LMAN2L, LMNB1, LMNB2, LMO7, LMTK2, LNPEP, LONP1, LPCAT3, LPGAT1, LPIN2, LRATD2, LRBA, LRCH3, LRCH4, LRPPRC, LRR1, LRRC14, LRRC19, LRRC47, LRRC59, LRRC75A, LRWD1, LSG1, LSM1, LSM14A, LSM14B, LSM3, LSM5, LTO1, LURAP1, LYG2, LYRM7, LYST, LYZ, LZIC, LZTFL1, LZTR1, MAB21L4, MACC1, MACF1, MAD1L1, MADD, MAFK, MAGI2, MAGOH, MAK16, MAN2B2, MAN2C1, MANEAL, MAP1A, MAP1B, MAP1S, MAP2K3, MAP4, MAPK12, MAPK1IP1L, MAPK3, MAPK8, MAPRE1, MAPRE2, MARS2, MARVELD2, MARVELD3, MASP2, MASTL, MAVS, MBD2, MBLAC1, MBNL2, MBOAT2, MBOAT7, MCAT, MCM7, MCOLN2, MCRIP2, MCRS1, MCU, MDH2, ME2, MEA1, MEGF8, MELTF, MEMO1, MEN1, MEP1A, MESD, METAP2, METTL13, METTL21A, METTL26, METTL2A, MEX3A, MGAT1, MGAT2, MGAT3, MGAT4B, MGST1, MICALL2, MIEN1, MIF, MIMS1, MKRN2, MLLT6, MMS19, MND1, MOB1A, MOCOS, MOCS3, MON1B, MOSPD3, MOV10, MPPE1, MPZL1, MRE11, MRI1, MRM3, MRNIP, MRPL10, MRPL50, MRPS2, MRPS9, MRRF, MRS2, MRTFA, MSLN, MSMO1, MST1R, MTAP, MTCH1, MTDH, MTHFD2, MTHFR, MTHFS, MTIF3, MTMR12, MTMR14, MTNAP1, MTOR, MTPN, MTRF1, MTRF1L, MTRR, MTUS1, MUC1, MUC6, MVP, MYD88, MYG1, MYH9, MYO10, MYO1B, MYO1E, MYO5B, MYO6, MYOM1, MYORG, NAA16, NAA25, NAA38, NAB2, NADSYN1, NAGLU, NAGS, NAIP, NAP1L4, NAPEPLD, NAPG, NARS1, NASP, NAT1, NAT14, NAXD, NAXE, NBEAL1, NCALD, NCAPG, NCEH1, NCK2, NCOA5, NCOA6, NCSTN, NDC80, NDRG2, NDUFS6, NEBL, NECTIN2, NECTIN4, NEDD1, NEK3, NEK4, NEK8, NEMP1, NF1, NFATC2, NFATC2IP, NFE2L2, NFKBIB, NGDN, NHLRC3, NHSL1, NHSL3, NIBAN2, NIF3L1, NIP7, NIPSNAP1, NIPSNAP2, NKD1, NKIRAS1, NKIRAS2, NLE1, NLRP6, NMD3, NME1, NMNAT1, NMT1, NOL4L, NOL8, NOM1, NOP2, NOSIP, NOTCH1, NOXO1, NPB, NPC1, NPC1L1, NPEPPS, NPHP1, NPHS1, NPM1, NPNT, NPTX2, NR1H2, NR2F2, NRCAM, NRDC, NSF, NSFL1C, NSMAF, NSUN2, NSUN4, NSUN6, NT5C, NT5C2, NT5DC2, NTPCR, NUB1, NUBP1, NUCKS1, NUDC, NUDCD1, NUDCD3, NUDT15, NUDT16, NUDT19, NUDT2, NUDT5, NUMA1, NUP205, NUP214, NUP58, NVL, OAT, OBI1, OCLN, OGA, OGFOD1, OGFR, OLFM4, OMA1, ONECUT2, ORC2, ORMDL2, OSBPL10, OSGIN2, OSTM1, OTOP3, OTUB1, OTUD6B, OTULIN, P2RX4, PA2G4, PACSIN2, PAFAH1B1, PAK1, PAK1IP1, PAK2, PAK4, PALM, PANK2, PANK4, PAPSS2, PARD6B, PARK7, PARL, PARP12, PARP14, PATZ1, PAXX, PBK, PC, PCBP1, PCDH1, PCDHA1, PCID2, PCIF1, PCMT1, PCMTD1, PCMTD2, PCNA, PCYT1A, PCYT2, PDAP1, PDCD5, PDCD6IP, PDE12, PDE4D, PDE5A, PDIA3, PDIA4, PDIA6, PDLIM4, PDP1, PDS5B, PDXP, PDZD8, PEBP1, PEF1, PEPD, PERP, PEX1, PEX10, PEX14, PEX26, PEX5, PFDN4, PFKFB2, PFKP, PGAM5, PGAP6, PGC, PGD, PGM1, PGM2L1, PGP, PGS1, PHACTR2, PHB1, PHB2, PHF2, PHKG2, PHPT1, PIGT, PIK3CB, PIP4K2C, PITHD1, PITPNA, PITPNC1, PITRM1, PKN2, PKN3, PKP2, PLA2G6, PLAA, PLAGL1, PLBD1, PLCB4, PLEKHA1, PLEKHA2, PLEKHA5, PLEKHA7, PLEKHB1, PLEKHF1, PLEKHM2, PLK1, PLN, PLOD2, PLXNA1, PLXND1, PMEPA1, PML, PMM1, PMPCA, PMPCB, PMVK, PNKP, PNMA1, PNPLA6, PNPO, PNPT1, POFUT1, POGLUT1, POGLUT3, POLB, POLD4, POLE4, POLR1B, POLR1G, POMT2, PON2, PON3, POP1, POP7, POR, PPCS, PPFIA1, PPIB, PPIE, PPIF, PPIH, PPIL2, PPIL3, PPIP5K2, PPM1G, PPME1, PPOX, PPP1R13L, PPP1R14A, PPP1R1B, PPP1R37, PPP2R2A, PPP5C, PPT1, PPTC7, PRDX1, PRDX3, PRDX6, PREP, PRKAB1, PRKAR2A, PRKCSH, PRKCZ, PRKD2, PRMT5, PRODH, PROM1, PROSER1, PROX1, PRP4K, PRPF19, PRPF6, PRPSAP1, PRPSAP2, PRRX1, PRSS8, PSAPL1, PSAT1, PSEN1, PSMA6, PSMB5, PSMD5, PSME3, PSME4, PSMF1, PSPH, PSTPIP2, PTAR1, PTBP3, PTDSS1, PTGER2, PTGES2, PTGR3, PTGS2, PTK6, PTMS, PTPA, PTPMT1, PTPN23, PTPN3, PTPRB, PTPRH, PTPRK, PTRH1, PTS, PUM2, PUM3, PURA, PUS1, PUSL1, PVR, PXDN, PXN, PYCARD, PYCR2, PYCR3, QPRT, QRSL1, QSOX1, QSOX2, QTRT1, RAB13, RAB1B, RAB20, RAB21, RAB2A, RAB36, RAB3IP, RAB4A, RAB4B, RAB5A, RAB5B, RAB5C, RABAC1, RAD18, RAD23B, RAD9A, RAF1, RALB, RALGAPA2, RALY, RANBP10, RANGAP1, RANGRF, RAP1GAP, RAP2B, RAPGEFL1, RARS1, RARS2, RASA2, RAVER1, RAVER2, RBBP8, RBFOX2, RBL1, RBM28, RBM39, RBM42, RBM4B, RBM5, RBP1, RBPJ, RBPMS, RBSN, RCC1, RCC1L, RCC2, RCN2, RECQL, REEP2, REEP4, REL, RELB, RELCH, RELL1, REPIN1, RETREG3, RETSAT, RFC4, RFK, RFX5, RGP1, RHBDL2, RHEB, RHOD, RHOF, RHOG, RHPN2, RIC8A, RILPL1, RILPL2, RIMBP3B, RIMKLA, RIMS3, RIPOR3, RMC1, RNASEH2B, RNASEL, RNF121, RNF123, RNF13, RNF166, RNF169, RNF170, RNF2, RNF212, RNF213, RNF39, RNF6, RNFT1, RPE, RPL10L, RPL8, RPLP0, RPRD1A, RPRD1B, RPRD2, RPTN, RPUSD3, RRM2, RRM2B, RRP36, RSAD2, RTKN, RTN1, RUFY1, RUSC1, RUSC2, RUVBL2, S100A13, S100A16, S100A6, SAAL1, SACK1A, SACK1C, SACK1D, SAE1, SAMD12, SAMD4B, SARS2, SAXO6, SBDS, SBK3, SCAF11, SCAMP1, SCAMP3, SCFD1, SCMH1, SCNN1G, SCO2, SCOC, SCRN2, SCYL3, SDF4, SDHB, SEC16A, SEC22A, SEC23A, SEC23B, SEC24C, SEC24D, SEC63, SECISBP2, SELENBP1, SEMA6D, SENP6, SEPHS1, SEPSECS, SERPINA1, SERPINA6, SERPINB10, SERPINB5, SERPINB6, SERPINE1, SET, SETD1A, SETX, SF3A1, SF3B2, SFT2D2, SFXN1, SGCD, SGK2, SGMS1, SGPL1, SH2B1, SH2B3, SH2D4A, SH3BP1, SH3TC1, SHANK2, SHB, SHC1, SHISA4, SHMT1, SHMT2, SIAE, SIGIRR, SIGMAR1, SIK3, SIPA1L3, SIRPA, SIRT7, SKP2, SLAMF6, SLBP, SLC12A9, SLC15A1, SLC15A4, SLC1A5, SLC20A2, SLC24A3, SLC25A13, SLC25A15, SLC25A16, SLC25A19, SLC25A28, SLC26A9, SLC27A1, SLC27A4, SLC2A13, SLC2A6, SLC30A5, SLC35B1, SLC35E2B, SLC35E3, SLC35F2, SLC36A1, SLC38A9, SLC39A11, SLC44A4, SLC4A1AP, SLC5A6, SLC60A2, SLC66A3, SLC6A6, SLC7A1, SLC7A5, SLCO4A1, SLFN13, SLK, SLX4, SMAD4, SMAP2, SMARCE1, SMG8, SMPD2, SMUG1, SMYD2, SND1, SNIP1, SNRNP25, SORBS2, SOS1, SOWAHC, SOX17, SPAST, SPATA13, SPATA20, SPATS2, SPIN1, SPINT2, SPIRE1, SPR, SPRY2, SPRYD4, SPRYD7, SPTLC2, SPTLC3, SQLE, SRA1, SRCIN1, SREBF2, SRGAP1, SRI, SRP54, SRPRA, SRRM2, SRRT, SSBP1, SSH3, SSNA1, ST13, ST6GALNAC4, STAMBP, STARD10, STARD13, STARD3, STAT2, STAT3, STAU1, STBD1, STIM2, STMN1, STN1, STOML2, STRA6, STRAP, STRN, STRN4, STT3B, STUB1, STX12, STX5, STXBP1, SUB1, SUCLA2, SUGT1, SULT1A1, SULT1B1, SUMF1, SUOX, SUPT16H, SUPT5H, SUPT6H, SURF1, SURF2, SUSD6, SV2A, SVBP, SYF2, SYK, SYMPK, SYNCRIP, SYNGR2, SYS1, SYT13, SZT2, TADA3, TAF6, TAMM41, TAOK1, TAPBPL, TARS2, TATDN2, TBC1D10B, TBC1D2B, TBC1D4, TBC1D8, TBC1D9B, TBK1, TC2N, TCEA1, TCEA3, TCP1, TDP2, TDRD7, TDRKH, TEAD3, TECR, TEDC2, TEFM, TENT4A, TES, TESK1, TEX55, TFAP4, TFB1M, TFB2M, TFRC, TGFBI, TGFBR2, THAP4, THG1L, THRA, THUMPD3, TJAP1, TJP2, TK1, TKT, TLCD1, TLN1, TM7SF3, TMBIM4, TMCC2, TMED2, TMEM109, TMEM11, TMEM132A, TMEM134, TMEM135, TMEM14C, TMEM150B, TMEM165, TMEM201, TMEM238, TMEM33, TMEM41A, TMEM50B, TMEM54, TMEM63A, TMEM65, TMEM68, TMEM82, TMOD3, TMPPE, TNFAIP8, TNFRSF10A, TNFRSF10B, TNFRSF11B, TNFRSF1A, TNIP1, TNPO3, TNRC6B, TNS3, TNXB, TOE1, TOLLIP, TOMM34, TOMM40, TOP1, TOP2A, TOR1B, TOR2A, TP53I11, TPD52, TPI1, TPP1, TPPP, TPPP3, TPRG1L, TPT1, TRABD, TRAF1, TRAF2, TRAF4, TRAF5, TRAPPC6A, TRAPPC8, TRIM11, TRIM14, TRIM22, TRIM28, TRIM33, TRIP12, TRIT1, TRMT1L, TRMT6, TRMT61B, TRNT1, TSC22D4, TSEN15, TSFM, TSG101, TSKU, TSLIG3A, TSPAN3, TST, TSTD1, TTC1, TTC17, TTC19, TTC21A, TTC38, TTC39C, TTLL12, TUBB1, TUBB8, TUBGCP2, TUBGCP3, TUT1, TWF1, TWSG1, TXLNA, TXN, TXNDC17, TXNL1, TXNRD2, TYMS, TYW3, U2AF2, UAP1, UBA2, UBA6, UBAC2, UBAP1, UBAP2L, UBE2C, UBE2K, UBE2L3, UBE2Q2, UBE2S, UBE3B, UBE3C, UBE4B, UBFD1, UBIAD1, UBL3, UBQLN1, UBQLN4, UBXN1, UBXN6, UBXN7, UCHL3, UCKL1, UFSP2, UGT1A3, UHRF2, UNC119B, UNC45A, UNC5B, USO1, USP10, USP14, USP18, USP36, USP40, USP42, USP5, USP6NL, UTP11, VAMP3, VANGL2, VAPA, VAPB, VARS2, VCP, VCPIP1, VDAC2, VDAC3, VHL, VILL, VLDLR, VMP1, VPS18, VPS25, VPS26C, VPS36, VPS37A, VPS37B, VPS4B, VPS72, VSIG2, VSNL1, VTI1B, WBP4, WDCP, WDFY4, WDR1, WDR41, WDR46, WDR77, WHAMM, WIPF2, WNK2, WNT5B, WRNIP1, WWP2, WWTR1, XPNPEP1, XPO4, XPOT, XRCC1, XYLT1, YARS2, YEATS4, YRDC, YTHDC2, YTHDF1, YWHAB, YWHAE, YWHAG, YWHAQ, YWHAZ, ZBTB20, ZBTB3, ZC3H18, ZC3H4, ZDHHC13, ZDHHC2, ZDHHC20, ZDHHC3, ZFC3H1, ZFHX3, ZFP36L2, ZFP64, ZFYVE21, ZHX3, ZKSCAN1, ZMAT5, ZMPSTE24, ZMYND8, ZNF146, ZNF24, ZNF260, ZNF281, ZNF326, ZNF337, ZNF429, ZNF485, ZNF507, ZNF579, ZNF592, ZNF622, ZNF638, ZNF644, ZNF652, ZNF688, ZNF773, ZNF8, ZNF800, ZNFX1, ZNHIT2, ZZEF1

Column: 41421_2024_742_MOESM2_ESM.xlsx-Supplenebtary_Table_2e-cis_Phosphoprotein
Genes (319): ABLIM1, ACLY, ACSS2, ADAR, ADNP, ADSL, AHDC1, AKAP11, AKT1, ALDOA, ANKHD1-EIF4EBP3, ANKRD17, ANKS1A, ANLN, ARFGAP1, ARFIP1, ARHGAP21, ARHGAP39, ARHGAP5, ARHGEF11, ARHGEF16, ARHGEF7, ARMC10, ATAD2, ATG2B, ATM, ATP13A3, ATXN2L, BACC1, BAIAP2L1, BAIAP2L2, BCL9L, BCR, BICDL2, BIVM-ERCC5, BRD3, C2CD5, C6orf132, CALD1, CAMKK2, CARMIL2, CBFB, CCDC50, CCDC6, CDC42BPB, CDK1, CDK13, CDKN2AIP, CEBPB, CEP170, CEP250, CHD7, CIC, CLMN, CLSPN, CMIP, CNKSR1, CNOT12, COASY, COIL, CORO7, CPSF4, CRACD, CTPS1, CTTN, CUL4A, DCAF10, DCAF5, DCK, DDI2, DERL1, DIDO1, DMTN, DOCK5, DTX3L, DYRK2, EEPD1, EHMT2, EI24, EML3, EMSY, ENTR1, EP300, EPB41, EPN3, EPPK1, EPS8L1, ERBB2, ESS2, ESYT1, EXOC4, FAAP100, FAM117A, FCHO2, FKBP15, FNBP1L, FNDC3A, FOXA1, FOXK1, FOXP4, GIGYF1, GIT1, GNL1, GPALPP1, GPI, GPRC5A, GPRIN3, GRK2, GTPBP1, HABP4, HDGF, HELZ, HEXIM2, HIRIP3, HMGA1, HNF1A, HNF4A, HNRNPA3, ICE1, IGF2BP2, ILF3, IRF2BP1, IRS2, ITGA5, JUNB, JUP, KANK1, KIAA0930, KLC2, KLC3, KMT2C, KRI1, KRT14, KRT18, KRT19, KRT80, LAD1, LAMTOR1, LARP1B, LARP4, LIG3, LIMK2, LMO7, LRCH1, LUZP1, MACF1, MACROH2A1, MAP7D1, MCM3AP, MECOM, MEPCE, MICAL1, MICAL3, MICALL2, MIDEAS, MIGA2, MLXIPL, MOCS3, MORC2, MPST, MRTFA, MRTFB, MTMR3, MTUS1, MVP, MYH9, MYOF, NAV1, NCOA5, NDRG1, NDRG3, NFIB, NHSL3, NIBAN2, NIPBL, NME1, NOL4L, NOP56, NRDC, NSFL1C, NUMA1, NUMB, OSBPL7, PAGR1, PAK1, PAK2, PANK2, PARD3B, PARN, PARP10, PARP4, PAXX, PCDH1, PDS5A, PDZK1IP1, PEX14, PGM3, PHC3, PHF2, PITPNM1, PKN2, PLEC, PLEKHA5, PLEKHA6, PLEKHA7, PLEKHG6, PNPLA6, POLE4, PPFIBP1, PPP1R13B, PRKCI, PRKD2, PRR15, PSMA5, PSMB10, PTK2B, PUM2, RALGAPA1, RALGAPA2, RANBP1, RANBP10, RAVER1, RB1, RBBP6, RBBP8, RBBP8NL, RBM15, RBM23, RBM39, RBPMS, RGS3, RHPN2, RIN1, RIPK2, RPRD2, RSF1, RSL1D1, RUBCN, SACK1G, SACK1H, SASH1, SBF1, SCAF11, SCFD1, SEC16A, SFPQ, SH2D3A, SH3BP1, SH3RF2, SHANK2, SIPA1L3, SLC35B2, SLC9A1, SLCO4A1, SLX4, SMAP2, SND1, SNIP1, SNRNP70, SP100, SPATA13, SRP72, SRRM2, SRSF6, SRSF9, SSH3, STAT3, STAU2, STOML2, STUB1, SUCO, SUGT1, SYMPK, SYNJ2, SZRD1, TAF3, TBC1D10B, TBC1D15, TCF20, TCOF1, TEAD3, TEP1, TJP2, TLK2, TMEM134, TMEM176B, TMEM209, TNRC6B, TNS3, TNS4, TOM1, TOP2A, TP53BP2, TPI1, TPRN, TRA2A, TRAFD1, TTC33, UBAP1, UBN2, USP10, USP24, USP5, USP6NL, VAPB, VAV2, VDAC2, VPS13D, WIPF2, WNK1, XRN2, ZBED6, ZC3H13, ZC3H18, ZFP36L2, ZKSCAN1, ZMYM2, ZNF362, ZNRF2

Column: 41421_2024_742_MOESM2_ESM.xlsx-Supplenebtary_Table_2e-cis_mRNA_overlap_with_cis_Protein
Genes (1104): ABCC3, ABCF3, ABHD11, ABHD12, ABHD14B, ABHD2, ACO1, ACO2, ACOT7, ACOX1, ACP2, ACSF2, ACSS1, ACTN4, ACTR10, ADAP1, ADD1, ADNP, ADO, ADSL, AFDN, AGL, AGPAT2, AHCY, AHDC1, AK2, AK3, AKAP1, AKAP13, AKAP9, AKR7A2, AKT1S1, ALDH16A1, ALDH1B1, ALDH3B1, ALG11, ALG2, ALKBH4, ALKBH6, AMN1, AMPD2, ANAPC5, ANGEL2, ANKH, ANKIB1, ANKRD27, ANKRD28, ANKRD52, ANKRD54, ANKS1A, ANKS4B, ANP32B, ANXA2, AP2A1, AP2B1, AP4M1, AP4S1, APEX1, APLP2, APPBP2, APPL1, APTX, ARFGEF1, ARFGEF3, ARHGAP1, ARHGAP18, ARHGDIA, ARHGEF10, ARHGEF10L, ARHGEF16, ARHGEF5, ARID2, ARMC10, ARRB1, ASAH1, ASAP3, ASL, ATAD2, ATE1, ATG4B, ATL2, ATN1, ATP11A, ATP11B, ATP13A2, ATP2C2, ATP5MG, ATP9A, ATPSCKMT, ATXN10, ATXN1L, AUH, AUP1, AURKA, AVL9, BAG3, BAG6, BAIAP2L1, BAX, BAZ1B, BBLN, BCAM, BCL2L1, BCL2L12, BCL2L14, BCL3, BET1, BID, BIN3, BIRC2, BLOC1S3, BLTP2, BORA, BPNT1, BRD3, BRF1, BROX, BSPRY, BUD31, BZW2, C19orf33, C1orf50, C2CD3, CA9, CAD, CAMK1, CAMK4, CAMKK2, CAND1, CANX, CAP1, CAPG, CAPN9, CARM1, CARMIL1, CARNMT1, CARS2, CASC3, CASP2, CASP4, CASTOR1, CBLC, CC2D1A, CCDC127, CCDC134, CCL24, CD74, CDC123, CDC20, CDC37, CDC37L1, CDC42EP1, CDC42EP4, CDK6, CDR2L, CELSR1, CENPO, CEPT1, CFAP119, CFDP1, CHCHD4, CHKB, CHLSN, CHMP2A, CHRAC1, CIAO3, CKAP2, CLASP2, CLDN1, CLDN12, CLDN3, CLDN4, CLIP2, CLNS1A, CLPTM1, CLTA, CMAS, CMPK1, CMTM6, CNDP2, CNKSR1, CNN3, CNOT3, CNP, COASY, COG4, COL9A2, COMT, COPS7B, COQ8B, CORO1B, COX11, CPLX1, CPM, CPNE1, CPNE3, CPSF4, CPT1A, CRAT, CRELD1, CRK, CRKL, CRNKL1, CRTAP, CRYZL1, CS, CSDE1, CSE1L, CSTF2T, CTBP1, CTNNBL1, CTTN, CUL4A, CUX1, CWC25, CYB5B, CYP2S1, CYP4V2, CYTH2, DAB2IP, DACH1, DAP, DARS2, DBT, DCTD, DCTPP1, DDI2, DDX17, DDX27, DDX31, DDX47, DDX52, DDX55, DECR2, DENND2D, DENND4C, DEPDC5, DFFA, DFFB, DHX15, DIS3, DLAT, DLGAP4, DNAAF5, DNAJA1, DNAJA3, DNAJC11, DNAJC30, DNAJC5, DNAJC7, DNAJC9, DNASE1, DNM1L, DNM2, DNMT1, DNTTIP1, DOCK5, DOCK6, DPH5, DPP3, DR1, DRG2, DSG2, DTX2, DUOX2, DUSP6, DVL1, DVL2, DYNC1H1, DYNC1LI1, DYRK2, DYRK4, E2F3, ECH1, ECHDC1, ECPAS, EDC4, EDEM1, EHBP1L1, EHMT1, EIF4B, EIF6, ELAC2, ELF1, ELP1, EML2, ENDOG, ENTPD2, ENTPD6, EP300, EPB41, EPB41L1, EPB41L2, EPDR1, EPHB4, EPM2AIP1, EPN1, EPPK1, EPS15, ERAP1, ERAP2, ERBB2, ERC1, ERCC2, ERGIC1, ERI3, ERICH1, ESRP1, ETHE1, ETV6, EWSR1, EXD3, EXOSC2, F3, FA2H, FAABTP, FAF1, FAM111A, FAM114A1, FAM120A, FAM120B, FANCD2, FASTKD3, FASTKD5, FBF1, FBXL20, FBXO31, FBXO46, FCSK, FDXR, FEN1, FERMT1, FIS1, FIZ1, FKBP1A, FKBP4, FKRP, FLAD1, FLNB, FN3K, FNDC3A, FOLR1, FOXA3, FOXJ3, FOXK1, FRS2, FTSJ3, FUBP3, FUCA1, FURIN, FXN, G3BP1, GALC, GALE, GALNT10, GALNT14, GALNT8, GANAB, GAPVD1, GATA4, GCN1, GDA, GDAP2, GDI2, GEN1, GFM2, GINS2, GLE1, GLOD4, GLRX3, GMPS, GNAQ, GNB1, GNE, GNS, GOLM1, GOLPH3, GOSR1, GPAT4, GPBP1, GPD1L, GPHN, GRAMD4, GRB7, GRSF1, GRTP1, GRWD1, GSDMB, GSDMD, GSK3A, GSR, GSTK1, GSTM3, GSTM4, GSTP1, GTF2I, GTF3C2, GTPBP1, GULP1, GUSB, GXYLT1, GYS1, HARS1, HARS2, HDAC1, HDGF, HDHD2, HDHD3, HDHD5, HEATR3, HEATR6, HELB, HERC4, HEXB, HGSNAT, HINT1, HINT2, HIRIP3, HLA-DQB1, HLA-DRB5, HMBOX1, HMGB1, HMGCL, HMOX2, HNF1B, HNF4A, HNRNPA1, HNRNPA2B1, HNRNPUL1, HROB, HSD11B2, HSDL2, HSF1, HSPA4, HSPA9, HSPBAP1, HSPE1, HSPH1, HYOU1, IBA57, IGF2BP2, IGF2R, IGSF9, IL17RE, IL18, IL1RAP, IL20RB, IL6ST, ILF3, INF2, ING4, INPP4B, INPP5F, INPPL1, INTS6, IPO4, IPO5, IPO9, IQGAP1, IQGAP2, IRAK2, IRAK3, IRF2BP1, IRF2BP2, IRF3, IRGQ, ISOC1, ISOC2, ITCH, ITGA2, ITGA5, ITPK1, IYD, JAGN1, JAK2, JMJD1C, JUP, KAT6A, KATNB1, KCNK6, KCTD14, KCTD15, KCTD2, KDM2A, KDM3A, KHSRP, KIAA0319L, KIF13B, KIF16B, KIF1B, KIF22, KLC2, KLHL25, KPNA3, KPNA4, KREMEN1, KRI1, KRIT1, KRT18, KRT19, KRT7, KRT8, LACC1, LAMP1, LARP4, LASP1, LATS1, LCN2, LDB1, LDLRAP1, LEMD3, LENG9, LETM1, LGALS4, LGR4, LIMA1, LIPT2, LLGL2, LMO7, LMTK2, LNPEP, LONP1, LPCAT3, LPGAT1, LPIN2, LRATD2, LRBA, LRCH4, LRRC14, LRRC19, LRRC75A, LSM14A, LSM14B, LTO1, LYRM7, LYZ, LZTR1, MACC1, MACF1, MADD, MAK16, MAN2B2, MAN2C1, MANEAL, MAP4, MAPK1IP1L, MAPRE2, MAVS, MBD2, MBNL2, MCAT, MCM7, MCRIP2, MCU, MDH2, ME2, MEGF8, MESD, METTL13, MEX3A, MGAT1, MGAT3, MGST1, MICALL2, MIEN1, MKRN2, MLLT6, MMS19, MOB1A, MOCOS, MOCS3, MON1B, MOSPD3, MOV10, MPZL1, MRI1, MRPL50, MRPS2, MRRF, MRTFA, MSLN, MTAP, MTDH, MTHFR, MTIF3, MTMR14, MTNAP1, MTOR, MTPN, MTRF1, MTRF1L, MVP, MYG1, MYH9, MYO10, MYO1B, MYO1E, MYO5B, MYORG, NAA16, NADSYN1, NAP1L4, NAPG, NARS1, NASP, NAT1, NAXD, NAXE, NCEH1, NCOA6, NCSTN, NDRG2, NECTIN2, NECTIN4, NEDD1, NEK3, NEMP1, NF1, NFE2L2, NHLRC3, NHSL3, NIBAN2, NIPSNAP1, NMT1, NOL4L, NOL8, NOM1, NOP2, NOSIP, NOTCH1, NOXO1, NPEPPS, NR1H2, NRCAM, NRDC, NSFL1C, NSUN2, NSUN4, NT5C2, NUBP1, NUCKS1, NUDCD3, NUDT15, NUDT19, NUDT2, NUDT5, NUMA1, NUP214, NUP58, NVL, OBI1, OCLN, OGA, OGFR, OMA1, ORMDL2, OSBPL10, OSTM1, OTULIN, P2RX4, PA2G4, PACSIN2, PAK1, PAK2, PAK4, PANK2, PARD6B, PARL, PATZ1, PAXX, PCID2, PCIF1, PCMT1, PCMTD2, PCNA, PCYT1A, PDAP1, PDCD6IP, PDE12, PDE4D, PDLIM4, PDS5B, PDZD8, PEF1, PERP, PEX1, PEX10, PEX26, PEX5, PFDN4, PGM2L1, PHACTR2, PHB2, PHPT1, PIGT, PIK3CB, PIP4K2C, PKN2, PKN3, PKP2, PLA2G6, PLAA, PLBD1, PLCB4, PLEKHA1, PLEKHA5, PLEKHB1, PLEKHM2, PLK1, PMEPA1, PML, PMPCA, PNKP, PNPLA6, POFUT1, POGLUT3, POLR1G, POP1, PPCS, PPFIA1, PPIE, PPIF, PPIH, PPIL2, PPIP5K2, PPM1G, PPME1, PPP1R13L, PPP1R1B, PPP1R37, PPP2R2A, PPP5C, PPT1, PPTC7, PRDX1, PRDX3, PREP, PRKCSH, PRKCZ, PRKD2, PRMT5, PRODH, PROSER1, PROX1, PRP4K, PRPF6, PRPSAP1, PRSS8, PSAPL1, PSEN1, PSMA6, PSMF1, PSPH, PTBP3, PTDSS1, PTGES2, PTGR3, PTK6, PTMS, PTPA, PTPN23, PTPN3, PTPRB, PTPRH, PTPRK, PTRH1, PTS, PUM2, PUM3, PURA, PVR, PXN, PYCR3, QRSL1, QSOX1, QSOX2, QTRT1, RAB1B, RAB20, RAB21, RAB3IP, RAB4A, RAB5B, RAD18, RAD23B, RAD9A, RAF1, RALGAPA2, RALY, RANBP10, RANGAP1, RAP1GAP, RAP2B, RAPGEFL1, RARS1, RAVER2, RBBP8, RBFOX2, RBM28, RBM39, RBM42, RBM5, RBPMS, RBSN, RELB, RELCH, REPIN1, RETREG3, RFC4, RGP1, RHBDL2, RHOF, RHPN2, RIC8A, RIMKLA, RIMS3, RMC1, RNASEH2B, RNF121, RNF123, RNF169, RNF170, RNF6, RPL8, RPLP0, RPRD1A, RPRD1B, RPRD2, RPUSD3, RUFY1, RUSC2, RUVBL2, SAE1, SAMD4B, SAXO6, SCAF11, SCAMP1, SCAMP3, SCMH1, SDF4, SEC16A, SEC22A, SEC23A, SEC23B, SECISBP2, SENP6, SEPHS1, SET, SETX, SF3A1, SFT2D2, SGK2, SGMS1, SH2D4A, SH3BP1, SHANK2, SHB, SHC1, SHMT2, SIAE, SIGMAR1, SIK3, SIPA1L3, SKP2, SLBP, SLC12A9, SLC1A5, SLC25A16, SLC26A9, SLC27A4, SLC2A13, SLC35E2B, SLC35E3, SLC35F2, SLC38A9, SLC39A11, SLC44A4, SLC5A6, SLC60A2, SLC7A1, SLCO4A1, SLK, SLX4, SMAD4, SMAP2, SMPD2, SMUG1, SNIP1, SPATA13, SPATA20, SPATS2, SPINT2, SPR, SPRY2, SPRYD7, SPTLC2, SQLE, SRA1, SREBF2, SRGAP1, SRPRA, SRRM2, SRRT, SSBP1, SSH3, SSNA1, ST13, ST6GALNAC4, STAMBP, STARD10, STARD3, STAT2, STAT3, STAU1, STOML2, STRA6, STRAP, STRN4, STT3B, STX5, STXBP1, SUB1, SUCLA2, SUGT1, SULT1B1, SUOX, SUPT16H, SUPT5H, SUPT6H, SVBP, SYK, SYMPK, SYNCRIP, SYS1, SYT13, SZT2, TADA3, TAF6, TAMM41, TAOK1, TARS2, TATDN2, TBC1D2B, TBC1D4, TBC1D9B, TBK1, TC2N, TCP1, TDP2, TDRD7, TEAD3, TECR, TEFM, TES, TESK1, TGFBR2, THRA, THUMPD3, TJP2, TLN1, TM7SF3, TMBIM4, TMEM134, TMEM135, TMEM201, TMEM238, TMEM50B, TMEM54, TMEM63A, TMEM65, TMOD3, TMPPE, TNFAIP8, TNFRSF10B, TNFRSF1A, TNIP1, TNPO3, TNRC6B, TOLLIP, TOMM34, TOMM40, TOP2A, TOR1B, TOR2A, TP53I11, TPD52, TPI1, TPP1, TPT1, TRABD, TRAF2, TRAF5, TRAPPC6A, TRAPPC8, TRIM11, TRIM14, TRIM22, TRIM28, TRIP12, TRIT1, TRMT6, TRNT1, TSC22D4, TSEN15, TSFM, TSKU, TSPAN3, TST, TSTD1, TTC19, TTC38, TTLL12, TUBGCP2, TUBGCP3, TUT1, TWF1, TXLNA, TXNDC17, TXNL1, TYMS, U2AF2, UBA2, UBAC2, UBAP1, UBAP2L, UBE2C, UBE2L3, UBE2Q2, UBE2S, UBE3B, UBE3C, UBE4B, UBIAD1, UBL3, UBQLN1, UBQLN4, UBXN6, UBXN7, UCHL3, UCKL1, UHRF2, USP10, USP14, USP40, USP42, USP5, USP6NL, UTP11, VANGL2, VAPA, VAPB, VCP, VCPIP1, VDAC3, VHL, VLDLR, VPS26C, VPS36, VPS37A, VPS4B, VPS72, VSIG2, WBP4, WDR1, WDR41, WDR77, WIPF2, WNK2, WNT5B, WWTR1, XPO4, XPOT, YEATS4, YRDC, YTHDC2, YTHDF1, YWHAB, YWHAE, YWHAG, YWHAZ, ZC3H4, ZDHHC13, ZDHHC2, ZDHHC20, ZFC3H1, ZFHX3, ZFP64, ZKSCAN1, ZMAT5, ZMPSTE24, ZMYND8, ZNF146, ZNF24, ZNF260, ZNF337, ZNF429, ZNF507, ZNF592, ZNF638, ZNF644, ZNF652, ZNF8, ZNF800, ZNFX1

Column: 41421_2024_742_MOESM2_ESM.xlsx-Supplenebtary_Table_2f-Transcripeome
Genes (325): AADAT, AASDH, ABCE1, ABCG2, ABHD18, ABRAXAS1, ACSL1, ADGRL3, ADH1A, ADH1B, ADH4, ADH5, ADH6, AFF1, AFM, AGA, AIMP1, ALB, ALPK1, ANAPC10, ANKRD17, ANKRD37, ANKRD50, ANTXR2, ANXA10, ANXA3, ANXA5, AREG, ARFIP1, ARHGAP10, ARHGAP24, ARHGEF38, ARL9, ARLN, ATOH1, BANK1, BBS12, BBS7, BDH2, BLTP1, BMP2K, BMP3, BMPR1B, BTC, C4orf36, C4orf46, CAMK2D, CASP3, CASP6, CBR4, CCNA2, CCNG2, CCNI, CDKN2AIP, CDS1, CENPE, CEP135, CEP44, CFAP96, CFAP97, CFI, CISD2, CLCN3, CLOCK, CNOT6L, COL25A1, COPS4, COQ2, COX18, CPE, CRACD, CTSO, CXCL10, CXCL11, CXCL13, CXCL2, CXCL5, CXCL9, CXXC4, CYP2U1, CYP4V2, DAPP1, DCK, DCLK2, DCTD, DCUN1D4, DDX60, DDX60L, DNAJB14, EDNRA, EGF, EIF4E, ELF2, ELMOD2, ELOVL6, ENAM, ENOPH1, ENPEP, ENPP6, EREG, ETFDH, EXOC1, EXOSC9, F11, FABP2, FAM13A, FAM149A, FAM47E, FAM47E-STBD1, FAT1, FAT4, FBXO8, FBXW7, FDCSP, FGA, FGB, FGF2, FGG, FHDC1, FHIP1A, FIP1L1, FNIP2, FRG1, G3BP2, GAB1, GALNT7, GAR1, GATB, GC, GNRHR, GPRIN3, GRSF1, GSTCD, GUCY1A1, GUCY1B1, H2AZ1, HADH, HAND2, HELQ, HERC3, HERC6, HMGB2, HNRNPD, HOPX, HPSE, HSD17B11, HSD17B13, HSPA4L, IGFBP7, IL15, INPP4B, INTS12, INTU, IRF2, JCHAIN, KIT, KLHL2, KLHL8, KLKB1, LAMTOR3, LARP1B, LARP7, LEF1, LIN54, LNX1, LRAT, LRBA, LRP2BP, LRRC66, LSM6, MAD2L1, MAML3, MANBA, MAP9, MCUB, METAP1, METTL14, MFAP3L, MFSD8, MGST2, MMAA, MND1, MOB1B, MRPS18C, MTHFD2L, MTTP, NAA15, NAAA, NAF1, NDNF, NDUFC1, NEIL3, NEK1, NFKB1, NMU, NOA1, NOAZFP, NPNT, NR3C2, NUDT6, NUDT9, NUP54, ODAM, OSTC, OTUD4, PAICS, PAPSS1, PAQR3, PARM1, PDE5A, PDGFC, PDGFRA, PDLIM3, PDLIM5, PGRMC2, PKD2, PLA2G12A, PLRG1, POLR2B, PPA2, PPAT, PPID, PPM1K, PPP3CA, PRDM5, PRDM8, PRKG2, PRMT9, PRSS12, PTPN13, RAB33B, RAP1GDS1, RAPGEF2, RASGEF1B, RASL11B, RASSF6, RCHY1, REST, RPL34, RPS3A, RRH, RUFY3, RWDD4, SAP30, SCARB2, SCD5, SCFD2, SCLT1, SCOC, SCRG1, SDAD1, SEC24B, SEC24D, SEC31A, SETD7, SFRP2, SGCB, SGMS2, SH3D19, SH3RF1, SHROOM3, SLC25A4, SLC7A11, SLC9B1, SMAD1, SMARCA5, SMARCAD1, SNCA, SNX25, SORBS2, SOWAHB, SPARCL1, SPATA18, SPCS3, SPP1, SPRY1, SRD5A3, SRP72, STAP1, STOX2, SULT1B1, SULT1E1, TBC1D9, TBCK, TDO2, TET2, THAP6, THAP9, TIFA, TIGD2, TLR2, TLR3, TMEM131L, TMEM150C, TMEM154, TMEM165, TMEM184C, TMEM192, TNIP3, TRAPPC11, TRIM2, TSPAN5, UBA6, UBE2D3, UFSP2, UGT2A3, UGT2B10, UGT2B15, UGT2B17, UGT2B4, UGT2B7, UGT8, UNC5C, USO1, USP38, USP46, USP53, UTP3, VEGFC, WDFY3, WDR17, WWC2, YTHDC1, ZGRF1, ZNF827

Column: 41421_2024_742_MOESM2_ESM.xlsx-Supplenebtary_Table_2f-Proteome
Genes (241): AADAT, ABCE1, ACSL1, ADGRL3, ADH1A, ADH1B, ADH1C, ADH4, ADH5, ADH6, ADH7, AFF1, AFP, AGA, ANAPC10, ANK2, ANKRD50, ANTXR2, ANXA10, ANXA3, ANXA5, AP1AR, ARFIP1, ARHGAP10, ARHGAP24, ARHGEF38, ARLN, BANK1, BDH2, BLTP1, BMP2K, C4orf33, CAMK2D, CASP3, CASP6, CBR4, CCDC110, CCDC158, CCNA2, CDKN2AIP, CENPC, CENPE, CEP44, CFI, CHIC2, CISD2, CLCN3, CNOT6L, COPS4, COQ2, COX18, CPE, CRACD, CSN2, CTSO, CXCL13, CYP2U1, CYP4V2, DAPP1, DCHS2, DCK, DCTD, DDX60, DDX60L, DNAJB14, EGF, EIF4E, ELF2, ELMOD2, EMCN, ENAM, ENOPH1, EPHA5, ETFDH, F11, FAM13A, FAM241A, FAT1, FAT4, FBXW7, FGA, FGB, FGF2, FGG, FHDC1, FIP1L1, FNIP2, FRAS1, FRG1, G3BP2, GAB1, GALNT7, GAR1, GPRIN3, GRIA2, GRSF1, GSTCD, GUCY1A1, GUCY1B1, GYPA, HADH, HELQ, HERC6, HMGB2, HNRNPD, HPF1, HPGD, HPGDS, HPSE, HSD17B11, HSPA4L, INPP4B, INTU, IRF2, JCHAIN, KLHL2, KLKB1, LAMTOR3, LARP1B, LIN54, LRBA, LSM6, MAB21L2, MAD2L1, MCUB, METAP1, MFAP3L, MFSD8, MGST2, MMAA, MMRN1, MND1, MOB1B, MRPL1, MSMO1, MTHFD2L, NAA11, NAA15, NAAA, NAF1, NAP1L5, NDST3, NDUFC1, NFKB1, NOA1, NOAZFP, NOCT, NPNT, NR3C2, NUDT6, NUP54, OSTC, OTUD4, PABPC4L, PAICS, PAPSS1, PCDH18, PDE5A, PDGFC, PDHA2, PDLIM3, PDLIM5, PGRMC2, PKD2, PLK4, PLRG1, POLR2B, PPA2, PPAT, PPBP, PPEF2, PPID, PPM1K, PPP3CA, RAB33B, RAP1GDS1, RAPGEF2, RASSF6, RPL34, RPS3A, RUFY3, RWDD4, SCARB2, SCD5, SCFD2, SCOC, SDAD1, SEC24D, SEC31A, SETD7, SFRP2, SGCB, SH3D19, SHROOM3, SLC25A4, SLC4A4, SMAD1, SMARCA5, SMR3B, SNX25, SORBS2, SOWAHB, SPATA18, SPCS3, SPP1, SPRY1, SRD5A3, STBD1, SULT1B1, SULT1E1, TBC1D9, TBCK, TET2, TIFA, TKTL2, TLL1, TLR2, TLR3, TMEM154, TMEM165, TMEM184C, TMEM192, TMPRSS11E, TRAPPC11, TRIM2, TRPC3, UBA6, UFSP2, UGT2A3, UGT2B15, UGT2B17, UGT2B7, UGT8, UNC5C, USO1, USP38, USP46, WDR17, WWC2, YTHDC1, ZGRF1
